Source: Rummagene, which extracts columns of genes from supplementary tables. Genes are given as human symbols even where the study used another organism, and not in the table's order.

Genes (30): ENC1 GPR87 S100A9 CCNG2 PRKG1 ADA BTG2 CCN5 FBXO32 TMEM40 CLDN1 ALOX5 LGALS3 PPP2R3A KLF4 DSC2 REV3L MAP2 CDKN1A MKNK2 P3H2 IVL HMOX1 KRT15 TP53INP1 TMEM134 CAV1 ORAI3 ANXA1 TGFBR2
Column: onc2015260x5.xls-Table_S2-Table_S3
Caption: Click here for additional data file

Genes (23): CDKN1A EGFR ADA LRATD2 CXCR4 CLDN1 CXCL12 CCNG2 CCNE1 AIFM2 CYP19A1 TFF1 ARL6IP1 ALOX5 CCDC90B ANXA1 ENC1 CAV1 DSC2 AURKA BTG2 ESR1 BCL2L11
Column: onc2015260x4.xls-Blad1-Table_S2
Caption: Click here for additional data file

Genes (39): IGFBP3 P3H2 GPX2 LGALS3 CCN5 MAP2 RBBP4 TP53INP1 GPNMB TGM2 TMEM40 TMEM64 PPP2R3A RPRM FRAS1 SEMA3B PRNP KLF4 FBXO32 HMOX1 UCHL5 NTN1 TIMP3 REV3L KLF2 GPR87 ORAI3 SULF2 TGFBR2 STX16 KRT15 IGFBP4 NR3C1 SPINK4 TEX14 MKNK2 PROCR SLC39A6 TMEM134
Column: onc2015260x4.xls-Blad1-Unnamed_4
Caption: Click here for additional data file

Paper: PMC4833873
